Gene lists read by software from the paper's tables and supplementary files (Rummagene). Names were converted to human gene symbols, whatever the organism studied; row order is not kept.

Genes (10): CCL5 CXCL10 IL10 IL17A IL4 IL6 IL7 S100A9 TPO VEGFA
Column: hs9-6-e0713-s001.docx-1-

Paper: PMC9038488
